Paper: PMC9277187
Source: Rummagene, which extracts columns of genes from supplementary tables. Genes are given as human symbols even where the study used another organism, and not in the table's order.

Column: DataSheet1.xlsx-S_table_2-Supplementary_Table_2_1398_DEGs_were_identified_among_ICI_subgroups
Caption: Click here for additional data file
Genes (1339): ABCB7, ABCC4, ABHD4, ABHD6, ABLIM1, ABRAXAS2, ACAA2, ACADL, ACADM, ACADSB, ACAP1, ACBD4, ACBD5, ACSL5, ACTR10, ACVR1, ACVR1B, ADA2, ADAM10, ADAM9, ADAMTS5, ADAMTSL3, ADCY6, ADCY9, ADD1, ADGRE5, ADGRL2, ADH5, AEBP1, AFDN, AFF1, AFF4, AFG3L2, AFTPH, AGMAT, AGTR1, AHCYL1, AHNAK, AIM2, AJUBA, AKAP1, AKAP10, AKAP11, AKNA, AKR7A2, ALDH3A2, AMFR, AMOT, AMOTL1, ANAPC16, ANKMY2, ANKRD17, ANKRD22, ANKRD50, ANO9, AOAH, AP1AR, AP1G1, AP2A2, APBB1, APBB2, APEX1, APLNR, APLP2, APOBEC3C, APOBEC3D, APOBEC3G, APOL2, APOL3, APOL6, APOOL, APP, APPL1, APPL2, AR, ARAF, ARB2A, ARFGAP2, ARFGEF2, ARHGAP12, ARHGAP18, ARHGAP24, ARHGAP29, ARHGAP30, ARHGAP35, ARHGAP4, ARHGAP42, ARHGAP45, ARHGAP5, ARHGAP9, ARHGEF1, ARHGEF10, ARHGEF10L, ARHGEF12, ARHGEF28, ARID5B, ARL15, ARL8B, ARMCX1, ARMCX3, ARMH3, ARPP19, ARRDC1, ASAP2, ASB8, ASH2L, ATAD1, ATE1, ATMIN, ATP11A, ATP2A3, ATP5F1B, ATP6AP1, ATP6V1C1, ATP6V1D, ATP8B1, ATP9A, ATRN, ATXN1L, ATXN7L3B, B2M, BACE1, BACE2, BAG1, BAG5, BATF, BATF2, BBOX1, BCL2, BCL2L2, BECN1, BEX5, BFAR, BICDL1, BIN2, BIRC2, BKGD, BLOC1S5, BLOC1S6, BLTP1, BLTP2, BLVRA, BMPR2, BTBD1, BTBD7, BTN2A2, BTN3A1, BTN3A2, BTN3A3, C16orf54, C1QA, C1QB, C1QC, C1QTNF6, C1orf115, C1orf162, C2CD5, C6orf62, CABLES1, CALCOCO1, CALHM6, CALM1, CAND1, CAPZA2, CARD16, CASC3, CASP1, CCDC167, CCDC198, CCDC47, CCDC6, CCDC88B, CCL3, CCL4, CCL4L2, CCL5, CCNB1IP1, CCNC, CCNDBP1, CCNG2, CCNI, CCNT1, CCNY, CCR2, CCR5, CD2, CD247, CD248, CD27, CD276, CD37, CD38, CD3D, CD3E, CD3G, CD48, CD5, CD52, CD53, CD69, CD72, CD74, CD8A, CD8B, CD93, CD96, CD99L2, CDC42BPB, CDC42SE2, CDC50A, CDH13, CDK19, CDK2AP2, CDK4, CDKN1B, CDS2, CEACAM1, CEP120, CEP20, CEP68, CERK, CERKL, CERT1, CFLAR, CHCHD3, CHD9, CHI3L1, CHIT1, CHMP1B, CHMP2B, CHMP3, CHMP5, CHP1, CHTF8, CHURC1, CIITA, CIMAP1B, CIPC, CIRBP, CLCN5, CLMN, CLPX, CLTRN, CMTM4, CNIH1, CNN3, CNOT1, COL16A1, COL1A1, COL1A2, COL3A1, COL5A1, COL5A2, COMP, COPS4, COQ5, CORO1A, COX15, CPD, CPEB4, CPM, CPNE3, CPPED1, CRB3, CRCP, CREB3L3, CREBBP, CREBL2, CRIM1, CRTAM, CRTAP, CS, CSGALNACT1, CSK, CST7, CTBP2, CTDSP2, CTDSPL, CTNNB1, CTNND1, CTR9, CTSW, CUL4B, CUL5, CWC25, CX3CL1, CXADR, CXCL10, CXCL11, CXCL13, CXCL9, CXCR3, CXCR6, CYB5A, CYBA, CYFIP1, CYLD, CYP4V2, CYP7B1, CYTH3, CYTH4, CYTIP, DAAM2, DAB2IP, DAG1, DCAF11, DCAF5, DCHS1, DCTN4, DDAH1, DDB1, DDX46, DDX50, DEF6, DELE1, DENND1C, DENND2D, DENND4C, DGKZ, DHX15, DHX40, DIP2B, DIP2C, DLAT, DLST, DMGDH, DNAJC11, DOCK1, DOCK2, DOCK8, DOCK9, DOK2, DPP9, DRAP1, DSP, DUS1L, DUSP2, DUSP3, DUSP4, DYNC1LI2, DZIP3, EBI3, ECHDC3, EDA2R, EDN1, EEF1A1, EEF1AKMT3, EEF2, EFHD2, EHD1, EI24, EIF1B, EIF2S1, EIF2S3, EIF3A, EIF3E, EIF3L, EIF4B, EIF4EBP2, EIF4G2, EIF5, ELP1, EMB, EMC1, EMC3, EMILIN1, EMX2, EOMES, EP300, EPB41L4A, EPCAM, EPHB4, EPHX2, EPS8, EPSTI1, ERG, ERLIN2, ERMP1, ESD, ETFDH, ETV7, EVC, EVI2B, EXOC1, EXOC3L4, EXOC7, EXT2, EZH1, FAM111A, FAM13A, FAM13B, FAM168A, FAM168B, FAM53B, FAM78A, FARP1, FASLG, FAT1, FBXL3, FBXL5, FBXO21, FBXO34, FBXO6, FBXO9, FBXW11, FBXW2, FCER1G, FCF1, FCGR1A, FCGR3A, FCHO2, FCMR, FEM1B, FERMT2, FERMT3, FGD4, FGFR2, FGL2, FITM2, FKBP10, FKBP11, FKBP9, FMNL1, FNBP1, FNBP1L, FNDC1, FNIP2, FOXN3, FOXO1, FOXO3, FRMD3, FUCA1, FYB1, FZD4, GAL3ST1, GALC, GALM, GANAB, GAREM1, GARRE1, GATM, GBA3, GBE1, GBP1, GBP2, GBP4, GBP5, GCH1, GHITM, GID8, GIMAP2, GIMAP4, GIMAP7, GINM1, GIPC2, GLG1, GLRX5, GLYR1, GMFB, GMIP, GMPR2, GNG11, GNG12, GNS, GOLGA7, GPBP1L1, GPC6, GPR107, GPR108, GPR174, GPR65, GPRASP2, GPRC5B, GPSM3, GRHPR, GRK2, GRSF1, GSDMD, GSK3B, GSPT1, GUCY1A1, GZMA, GZMB, GZMH, GZMK, H6PD, HACD2, HADH, HAPLN3, HBP1, HCCS, HCLS1, HCST, HDHD2, HEATR5B, HECTD1, HECW2, HERC3, HEXD, HFE, HGSNAT, HIF1A, HINT3, HIP1, HIPK3, HLA-A, HLA-B, HLA-C, HLA-DMA, HLA-DMB, HLA-DOA, HLA-DOB, HLA-DPA1, HLA-DPB1, HLA-DQA1, HLA-DQA2, HLA-DQB1, HLA-DQB2, HLA-DRA, HLA-DRB1, HLA-DRB5, HLA-E, HLA-F, HLA-G, HLF, HSD17B12, HSD3B7, HYAL1, IBSP, IDNK, IFI27, IFI35, IFI44, IFI44L, IFIH1, IFIT1, IFIT3, IFNG, IFT52, IGBP1, IGF1R, IGF2R, IKZF1, IKZF3, IKZF5, IL10RA, IL15RA, IL18BP, IL2RB, IL2RG, IL32, IMPA2, IMPACT, IMPDH1, INHBA, INPP5A, INPP5D, IPO5, IPO7, IPO8, IREB2, IRF1, IRF2, IRF2BP2, IRF3, IRF7, ITCH, ITFG1, ITGA2, ITGA5, ITGA9, ITGAL, ITGAX, ITGB1, ITGB2, ITPRID2, JAK1, JAK2, JAK3, JKAMP, JMJD1C, JPT1, KANK2, KANK3, KANSL1L, KAT5, KAT6A, KBTBD11, KCNK5, KCNQ1, KCTD10, KCTD15, KIAA1671, KIDINS220, KIF12, KIF3B, KLF11, KLF13, KLF7, KLHDC10, KLHDC2, KLHL24, KLHL36, KLHL9, KTN1, LAG3, LAMB1, LAMB2, LAMC1, LAMP1, LAMP2, LAMTOR3, LAP3, LAPTM4B, LAPTM5, LATS2, LCK, LCP1, LCP2, LDHB, LEPROT, LETMD1, LGALS2, LGALS9, LILRB4, LIMCH1, LIMD2, LIMK1, LMBRD1, LMNB1, LNX2, LONP2, LPXN, LRBA, LRCH1, LRP10, LRP6, LRPPRC, LRRK2, LSM7, LSP1, LST1, LTB, LUZP1, LYSET, LYVE1, LZIC, M6PR, MAGEH1, MAML2, MANBA, MAOB, MAP1LC3B, MAP3K14, MAP4K1, MARCHF5, MARCHF6, MARCHF8, MARF1, MAST4, MBD1, MBNL2, MBTPS1, MCF2L, MECOM, MEF2A, MEGF8, MEGF9, MERTK, METAP2, MFAP1, MFAP3, MFAP4, MFSD12, MGAT4A, MGAT5, MIB1, MICAL1, MIEF1, MIMS2, MINDY1, MINDY2, MINDY3, MIPEP, MITF, MMGT1, MMP11, MMP14, MMP15, MMP24, MMP9, MOAP1, MOB3B, MOCS1, MORF4L1, MOV10, MPHOSPH8, MRC1, MRPL44, MRPL45, MRPL49, MRPS18B, MTARC2, MTFR1L, MTMR10, MTMR12, MTUS1, MYL9, MYLIP, MYO10, MYO1B, MYO1D, MYO1E, MYO1F, MYO6, MYO9A, MYOF, NAT8, NBR1, NCKAP1, NCKAP1L, NCOA4, NCOR2, NDRG2, NDST1, NEDD9, NEK6, NFKB2, NFKBIE, NFX1, NHLRC3, NID1, NIPAL3, NIPSNAP2, NKAPD1, NKG7, NLRC5, NMD3, NMI, NMRK1, NNT, NOA1, NOAZFP, NONO, NOSTRIN, NOTCH2, NPEPPS, NPTN, NR2F2, NRP1, NUAK1, NUDT15, NUMB, NUP160, OAS1, OASL, OCRL, OGA, OGFR, OLFML2B, OPTN, OR2I1, OS9, OSBP, OSBPL1A, OSBPL9, OSMR, OXLD1, OXR1, P2RY10, P2RY13, PABIR1, PACSIN2, PAFAH1B1, PAFAH2, PAIP1, PAK1, PALS1, PAN3, PANK3, PAPOLA, PAQR5, PARD3, PARP10, PARP12, PARP14, PARP9, PARVA, PATJ, PAXX, PBLD, PCCA, PCDH1, PCED1B, PCF11, PCM1, PCMTD2, PCOLCE, PCYOX1, PDCD1, PDCD6IP, PDE8A, PDHA1, PDK2, PDLIM3, PDZD8, PDZK1, PER3, PEX19, PFDN2, PFDN6, PFKM, PFN1, PGAM1, PGK1, PGM2, PGPEP1, PGRMC2, PHF3, PHKB, PICALM, PIGS, PIGT, PIGV, PIK3C2A, PIK3CB, PIK3CD, PIK3R3, PIM2, PINK1, PKD2, PKHD1, PKN2, PKP4, PLA2G12A, PLAAT4, PLAU, PLAUR, PLBD2, PLCB2, PLEK, PLEKHA1, PLEKHA2, PLEKHA7, PLEKHO1, PLPBP, PLPP3, PLRG1, PLS3, PM20D2, PMM1, PODXL, POFUT1, POLDIP3, POLR2B, POSTN, POU3F3, PPFIBP1, PPIC, PPM1A, PPM1M, PPP1R21, PPP1R26, PPP1R35, PPP2CB, PPP4R1, PPP4R3B, PPP6R3, PRAF2, PRCP, PRDM4, PRF1, PRKAA2, PRKAR1A, PRKAR2A, PRMT5, PROM1, PROS1, PRP4K, PRRC2B, PRRX1, PRXL2A, PSEN1, PSENEN, PSKH1, PSMB10, PSMB8, PSMB9, PSME1, PSME2, PSTPIP1, PTAR1, PTGFRN, PTH2R, PTK2, PTPN11, PTPN6, PTPN7, PTPRB, PTPRC, PTPRG, PTPRK, PTPRM, PTPRU, PTTG1, PUM1, PXDN, PYCARD, PYHIN1, QKI, RAB11FIP1, RAB11FIP2, RAB24, RAB38, RAB4A, RAB5C, RAB6A, RAC2, RAD17, RALBP1, RALGAPA2, RAMP3, RANBP6, RAPGEF2, RARS2, RASAL3, RASGRP1, RASSF5, RAVER2, RB1, RBFOX2, RBL2, RBM22, RBM3, RBM47, RBMS2, RBMX, RC3H2, RCBTB1, RCBTB2, RCHY1, RCSD1, RDX, REEP4, RELL1, RERG, RESF1, REST, RFC1, RFX5, RGL1, RGP1, RGS10, RGS14, RGS16, RGS19, RGS5, RHBDF2, RHOG, RHPN2, RIGI, RIN2, RIOK3, RIT1, RMC1, RMND5A, RNF11, RNF121, RNF139, RNF141, RNF146, RNF166, RNF170, RNF185, RNF19B, RNF20, RNF213, RNF38, RNMT, RNPEPL1, RPL10A, RPL15, RPL17, RPL21, RPL22, RPL41, RPL5, RPL7, RPS12, RPS6KA1, RPS6KA2, RSL24D1, RTL6, RTP4, RUNX3, S100A11, SALL1, SAMD9L, SAP30L, SASH1, SASH3, SAV1, SCAMP5, SCARB2, SCRN1, SDF2L1, SEC11A, SEC24B, SEC24C, SECISBP2L, SECTM1, SEL1L, SELENOP, SELPLG, SEMA3G, SEMA4D, SEMA5A, SEPSECS, SEPTIN1, SEPTIN6, SERINC1, SERINC3, SERPINF1, SESN1, SETD3, SETD7, SF3B1, SGMS1, SH2D1A, SH2D2A, SH3BGRL3, SH3BP2, SH3BP4, SH3D19, SH3PXD2A, SH3RF1, SHFL, SHISA4, SHMT1, SIAE, SINHCAF, SIPA1, SIPA1L2, SIRPG, SIRT1, SIT1, SLA, SLA2, SLAMF6, SLAMF7, SLAMF8, SLC12A4, SLC15A3, SLC16A12, SLC16A2, SLC17A1, SLC17A5, SLC18B1, SLC23A2, SLC25A13, SLC25A28, SLC25A3, SLC25A30, SLC30A5, SLC30A9, SLC35F5, SLC38A2, SLC39A9, SLC3A1, SLC40A1, SLC44A3, SLC46A3, SLC47A1, SLC4A2, SLC9D1, SLCO2A1, SLFN13, SLK, SLU7, SMARCA1, SMARCAD1, SMCR8, SNX1, SNX12, SNX2, SNX20, SNX29, SNX30, SORBS2, SORT1, SOS2, SOX13, SOX4, SP1, SPAG9, SPATA18, SPG11, SPI1, SPIDR, SPIN1, SPIRE1, SPN, SPOPL, SPSB1, SPTLC1, SPTLC2, SREBF2, SRP72, SRSF8, SSC5D, ST13, STAB1, STAG1, STAG2, STAM, STAP2, STARD8, STAT1, STAT5A, STAT5B, STC1, STK32B, STN1, STS, STX12, STX3, STXBP2, SUCLA2, SUCLG2, SUDS3, SULF1, SULF2, SUMF1, SUMF2, SUN1, SWAP70, SYNE2, SYNJ2BP, SYPL1, TACC1, TAP1, TAP2, TAPBP, TBC1D10C, TBC1D15, TBC1D16, TBC1D8, TBC1D9, TBL1X, TCEAL1, TCIRG1, TCP1, TDRD7, TEAD1, TEAD2, TEK, TENT2, TGFB3, THBS2, THRA, TIAL1, TIGIT, TIMM10B, TIMM9, TINAG, TIPE2, TJP1, TLE1, TLE2, TLN2, TLR3, TM7SF3, TM9SF2, TM9SF3, TMC8, TMED10, TMED4, TMED8, TMEM135, TMEM181, TMEM184C, TMEM245, TMEM38B, TMEM43, TMEM59, TMEM87A, TMEM98, TMT1A, TMX4, TNFRSF10D, TNFRSF14, TNFRSF19, TNFRSF1B, TNFRSF9, TNFSF13B, TNS3, TOM1L1, TOMM20, TOX, TOX2, TOX4, TPMT, TPRG1L, TPST2, TRABD, TRAF1, TRAF2, TRAFD1, TRAK2, TRIM14, TRIM21, TRIM22, TRIM25, TRIM26, TRIM4, TRIM44, TRIM5, TRIM69, TRIP4, TRMT1L, TRNP1, TRUB1, TSPAN12, TSPAN6, TSPYL1, TSPYL4, TTC28, TTC3, TTC7A, TUSC1, TYMP, TYROBP, UBA2, UBA7, UBD, UBE2L6, UBE2Q2, UBE3C, UBE4A, UBE4B, UBL3, UBR7, UBTD2, UBXN11, UBXN2B, UCP2, UFSP2, UGT2A3, UNC119B, UQCRC2, USF1, USH1C, USO1, USP12, USP22, USP33, UTP14C, UTP4, VAMP5, VAMP7, VAPA, VAPB, VAT1, VAV1, VCL, VDAC2, VDAC3, VEZF1, VGLL4, VIPAS39, VKORC1L1, VLDLR, VPS13C, VPS26A, VPS26C, VPS36, VPS41, VPS4B, VTI1B, WAC, WAPL, WARS1, WAS, WASF2, WASHC2A, WASHC2C, WASHC5, WASL, WBP1L, WDFY3, WDR11, WDSUB1, WIPF1, WLS, WWC2, XAF1, XCL2, XPC, XRN2, YAP1, YBX3, YIPF5, YIPF6, YME1L1, YPEL2, YTHDC1, ZAP70, ZBED3, ZBTB42, ZBTB44, ZC3H7A, ZCCHC14, ZDHHC4, ZDHHC6, ZDHHC7, ZFP91, ZFR, ZFYVE1, ZFYVE9, ZHX2, ZHX3, ZKSCAN1, ZMIZ1, ZMYM4, ZMYND11, ZNF106, ZNF24, ZNF292, ZNF33A, ZNF33B, ZNF395, ZNF532, ZNF592, ZNF611, ZNF664, ZNF703, ZNF770, ZNF830, ZYG11B
